Gene lists read by software from the paper's tables and supplementary files (Rummagene). Names were converted to human gene symbols, whatever the organism studied; row order is not kept.

Genes (18): CLU, SERPINF1, PPIA, PSAP, RARRES2, IGFBP7, SPARC, B2M, CTSD, CST3, GSN, IGFBP6, LGALS1, NPC2, TIMP1, PTGDS, EFEMP1, ECM1
Column: sciadv.aej5440_sm.pdf-2-Unnamed_0

Genes (9): FN1, CALR, TIMP2, CHI3L1, CP, TGFBI, MMP2, SOD3, C3
Column: sciadv.aej5440_sm.pdf-3-DKK3

Paper: PMC13632727
